Source: Rummagene, which extracts columns of genes from supplementary tables. Genes are given as human symbols even where the study used another organism, and not in the table's order.

Genes (7): PTEN, SUFU, MEOX2, B4GALT3, CCNG2, TP53INP1, FGFRL1
Column: fonc-12-836548.nxml--Target_gene
Caption: function in TEM. The cell interaction of exosome miRNA in cancers function shown in **Table 3**  Cell interaction of exosome miRNA in cancersKLF4 and KLF2B4GALT3SUFUGAXVE-Cad, p120 and ZO1CCNG2PTENFGFRL1MMPs -2, -9 and -13 and RANKLTP53INP1

Paper: PMC8958025
